Paper: PMC10634751 (part 2 of 2)
Gene lists read by software from the paper's tables and supplementary files (Rummagene). Names were converted to human gene symbols, whatever the organism studied; row order is not kept.

Column: media-1.xlsx-Table_S5-Unnamed_2
Caption: shown in Figure 3 and the full list of gene sets are detailed in **Table S2A**
Genes (1756): A1BG A2M AARS1 ABCB6 ABCC4 ABCD1 ABCE1 ABCF1 ABHD10 ABHD11 ABHD14B ABHD16A ABI1 ABLIM1 ABRACL ABRAXAS2 ACAA1 ACAA2 ACAD9 ACADM ACADS ACADSB ACADVL ACAT1 ACAT2 ACBD3 ACLY ACO1 ACO2 ACOT7 ACOX1 ACP1 ACSL4 ACSL5 ACSS1 ACTB ACTBL2 ACTC1 ACTG1 ACTN1 ACTN4 ACTR1A ACTR2 ACTR3 ADAM10 ADCY6 ADD1 ADD3 ADH5 ADSL AGFG1 AGL AGPS AGT AHCY AHCYL2 AHSA1 AHSG AHSP AIDA AIF1 AIFM1 AIMP1 AIP AK1 AK2 AK3 AKAP19 AKR1A1 AKR1B1 AKR7A2 ALAD ALDH16A1 ALDH18A1 ALDH1A1 ALDH1B1 ALDH4A1 ALDH6A1 ALDH9A1 ALDOA ALDOC ALOX12 AMBP AMPD2 ANGPT1 ANK1 ANKS1A ANO10 ANO6 ANXA1 ANXA11 ANXA2 ANXA3 ANXA4 ANXA5 ANXA6 ANXA7 AP1B1 AP1G1 AP1M1 AP1S2 AP2A1 AP2B1 AP2M1 AP3B1 AP3D1 AP3M1 APCS APEH APLP2 APOA1 APOA4 APOB APOBR APOC3 APOD APOE APOOL APP APPL1 APPL2 APRT ARAP1 ARCN1 ARF1 ARF4 ARF5 ARF6 ARFGEF1 ARFIP1 ARHGAP1 ARHGAP10 ARHGAP17 ARHGAP18 ARHGAP45 ARHGAP6 ARHGDIA ARHGDIB ARHGEF1 ARHGEF12 ARHGEF2 ARHGEF7 ARL1 ARL3 ARL6IP5 ARL8B ARMC8 ARMCX3 ARPC1B ARPC2 ARPC3 ARPC4 ARPC5 ARRB1 ASAH1 ASAP1 ASAP2 ASL ASMTL ATAD3A ATE1 ATG3 ATIC ATL1 ATL3 ATP1A1 ATP1B3 ATP2A2 ATP2A3 ATP2C1 ATP5F1A ATP5F1B ATP5F1C ATP5F1D ATP5ME ATP5MF ATP5MG ATP5PB ATP5PD ATP5PF ATP5PO ATP6V0A1 ATP6V0D1 ATP6V1A ATP6V1B2 ATP6V1E1 ATP6V1G1 ATP6V1H ATP8A1 ATXN10 AZGP1 B2M BAG5 BANF1 BANK1 BAX BCAP29 BCAP31 BCKDK BCL2L13 BET1 BICD2 BID BIN2 BKGD BLMH BLVRA BLVRB BOLA2 BPGM BPNT1 BRK1 BROX BSG BTK BZW2 C1QBP C1orf116 C1orf198 C3 C4A CA1 CA13 CA2 CAB39 CACYBP CAD CALCOCO1 CALD1 CALML5 CALR CALU CAMK1 CAND1 CANX CAP1 CAPN1 CAPNS1 CAPZA1 CAPZA2 CAPZB CARHSP1 CARS1 CASP3 CASP6 CASS4 CAST CAT CAVIN2 CBR1 CCDC43 CCDC47 CCDC6 CCN2 CCNY CCS CCT2 CCT3 CCT4 CCT5 CCT6A CCT7 CCT8 CD109 CD226 CD2AP CD36 CD40LG CD46 CD47 CD63 CD82 CD84 CD9 CD99 CDC37 CDC42 CDC42BPB CDC50A CDK5RAP3 CDS2 CDV3 CELF2 CEP170 CERS2 CES1 CFB CFH CFHR1 CFL1 CHCHD3 CHD8 CHMP4A CHMP4B CHMP6 CHORDC1 CIRBP CKAP5 CKB CLASP1 CLEC1B CLIC1 CLIC4 CLINT1 CLIP1 CLIP2 CLTA CLTB CLTC CLU CMIP CMPK1 CMTM5 CMTM6 CNDP2 CNN2 CNP CNPY2 CNPY3 CNST COASY COMT COPA COPB1 COPB2 COPE COPG1 COPG2 COPS2 COPS3 COPS4 COPS5 COPS6 COPS7A COPS8 COPZ1 CORO1A CORO1B CORO1C COTL1 COX4I1 COX5A COX5B COX6C COX7A2 COXFA4 CP CPNE1 CPNE3 CPPED1 CPT1A CPT2 CPXM1 CRACD CRAT CRK CRKL CRLF3 CRYL1 CRYZ CS CSE1L CSK CSNK2A1 CSNK2A2 CSNK2B CSRP1 CSTA CSTB CTPS1 CTSA CTSC CTSD CTSW CTTN CUL2 CUL3 CUTA CYB561D2 CYB5B CYB5R1 CYB5R3 CYC1 CYCS CYFIP1 CYFIP2 CYRIB CYTH2 CZIB DAAM1 DAB2 DAG1 DAP DAPP1 DARS1 DBI DBN1 DBNL DBT DCD DCTD DCTN1 DCTN2 DCTN3 DCTN6 DCUN1D1 DDAH2 DDB1 DDOST DDT DDX1 DDX19A DDX3X DDX6 DECR1 DENND3 DENR DERA DGKA DGKG DHCR7 DHRS7 DHX29 DIABLO DIAPH1 DLAT DLD DLST DMTN DNAJA1 DNAJA2 DNAJB11 DNAJB6 DNM1 DNM1L DNM2 DNM3 DNPH1 DOCK10 DOCK11 DOCK5 DOCK8 DOK1 DOK2 DOK3 DPP3 DPYSL2 DSC1 DSG1 DSP DSTN DTD1 DTYMK DUSP3 DYNC1H1 DYNC1I2 DYNC1LI1 DYNLL1 EBP ECE1 ECH1 ECHS1 ECM1 ECPAS EEA1 EEF1A1 EEF1B2 EEF1D EEF1E1 EEF1G EEF2 EFHD2 EFNB1 EGF EHBP1L1 EHD1 EHD3 EHD4 EIF1 EIF1AY EIF2A EIF2B2 EIF2B3 EIF2S1 EIF2S2 EIF2S3 EIF3A EIF3B EIF3C EIF3D EIF3E EIF3F EIF3G EIF3H EIF3I EIF3J EIF3K EIF3L EIF3M EIF4A1 EIF4A2 EIF4B EIF4E EIF4G1 EIF4G2 EIF4G3 EIF4H EIF5 EIF5A EIF6 ELMO1 ELOC ELOVL7 EMC1 EMD EMILIN1 EML2 EML4 ENDOD1 ENO1 ENO2 ENOPH1 ENPP4 ENSA EPB41 EPB41L3 EPB42 EPDR1 EPHX2 EPN1 EPRS1 EPS15 EPS15L1 ERAP1 ERBIN ERGIC1 ERLIN2 ERO1A ERP29 ERP44 ESAM ESD ESYT1 ESYT2 ETF1 ETFA ETFB ETHE1 EXOC2 EXOC4 F11R F13A1 F2 F5 F8A1 FABP5 FAF2 FAH FAM114A2 FAM120A FAM162A FAM234A FAM3C FARSA FARSB FASN FCER1G FCGR2A FDPS FDXR FECH FERMT3 FES FGA FGB FGD3 FGFR1OP2 FGG FH FHIP2A FHL1 FHOD1 FKBP15 FKBP1A FKBP2 FKBP3 FKBP4 FKBP5 FLII FLNA FLNC FLOT1 FLOT2 FN1 FN3K FN3KRP FNBP1L FRMD4B FSTL1 FTH1 FUT8 FYB1 G3BP1 G3BP2 G6PD GANAB GAPDH GAPVD1 GART GBE1 GCA GCLM GCN1 GDI1 GDI2 GET3 GFPT1 GGH GIT1 GK GLB1 GLO1 GLOD4 GLRX3 GLS GLTP GLUD1 GMFB GMFG GMPPA GMPPB GMPR GMPR2 GNA13 GNAI2 GNAQ GNAS GNAZ GNB1 GNB2 GNB4 GNG11 GOLGA2 GOLGA3 GOLGB1 GORASP2 GOT1 GOT2 GP1BA GP1BB GP5 GP6 GP9 GPD1L GPD2 GPI GPS1 GPX1 GPX4 GPX7 GRAP2 GRB2 GRHPR GRIPAP1 GRK2 GRK6 GSK3B GSN GSPT1 GSR GSS GSTK1 GSTM1 GSTM2 GSTM3 GSTO1 GSTP1 GTPBP2 GUCY1A1 GUCY1B1 GUSB GYG1 H2AC14 H2BC13 H4C1 HADH HADHA HADHB HAGH HARS1 HBA1 HBB HBD HBG2 HCLS1 HDAC6 HDGF HDHD2 HDLBP HEBP1 HEBP2 HECTD3 HGS HIBADH HIBCH HINT1 HINT2 HK1 HLA-A HLA-B HLA-C HLA-E HM13 HMGCL HNRNPA2B1 HNRNPDL HNRNPF HNRNPK HOOK3 HP HPCAL1 HPRT1 HPSE HPX HRG HSD17B10 HSD17B12 HSD17B4 HSP90AA1 HSP90AB1 HSP90B1 HSPA1B HSPA4 HSPA5 HSPA8 HSPA9 HSPB1 HSPD1 HSPE1 HSPH1 HTT HUWE1 HYOU1 IARS2 ICAM2 IDE IDH1 IDH2 IDH3A IFT25 IGF2BP2 IGL IKBKG ILK IMMT IMPA1 IMPDH2 INF2 INPP4B INPP5B INPP5D INPPL1 IPO5 IPO7 IQGAP1 IQGAP2 IRAG1 IRAG2 IRAK4 ISOC1 IST1 ITGA2 ITGA2B ITGA5 ITGA6 ITGB1 ITGB3 ITIH1 ITIH2 ITIH4 ITPR1 ITPR2 ITPRID2 ITSN2 IVD JAGN1 JAK3 JAM3 KALRN KARS1 KIAA0513 KIF13B KIF2A KIF5B KLC1 KNG1 KPNA1 KPNA3 KPNA4 KPNB1 KRAS KRT6B KTN1 LAMB1 LAMC1 LAMP1 LAMP2 LAMTOR1 LAMTOR2 LAMTOR3 LAMTOR5 LANCL1 LAP3 LARS1 LASP1 LAT LCP1 LCP2 LDHA LDHB LDLRAP1 LETM1 LGALS1 LGALS3BP LGALSL LHFPL2 LIMA1 LIMS1 LMAN1 LMAN2 LMNA LOC102724197 LONP1 LPCAT3 LPP LRBA LRPPRC LRRC32 LRRC47 LRRC59 LRRC8D LRRFIP1 LRRFIP2 LSM1 LTA4H LTBP1 LTF LXN LY6G6F LYN LYPLA1 LYPLA2 LYPLAL1 LZIC M6PR MACF1 MADD MAGED2 MAGT1 MAN2A1 MANF MAOB MAP1A MAP1B MAP2K2 MAP2K3 MAP3K5 MAP4 MAP4K2 MAPK1 MAPK14 MAPKAPK2 MAPKAPK3 MAPRE1 MAPRE2 MAVS MBLAC2 MBNL1 MBOAT2 MCFD2 MCTS1 MCU MDH1 MDH2 ME1 ME2 MEMO1 MESD METAP2 MFF MFN2 MFSD6 MGLL MICAL1 MICU1 MICU2 MIF MINDY1 MLEC MMP1 MMRN1 MOB1A MOB4 MON2 MOSPD2 MPI MPP1 MPRIP MPST MSN MSRA MT-CO2 MT-CO3 MTAP MTCH2 MTDH MTHFD1 MTM1 MTMR12 MTPN MTSS1 MVP MYCBP MYDGF MYH10 MYH14 MYH7B MYH9 MYL12A MYL3 MYL4 MYL6 MYL9 MYLK MYO18A MYO1C MYO5A MYO9B NAA10 NACA NAE1 NAMPT NANS NAP1L1 NAP1L4 NAPA NAPG NAPRT NBEAL2 NCK2 NCKAP1 NCKAP1L NCKIPSD NDUFA10 NDUFA13 NDUFA5 NDUFA9 NDUFAB1 NDUFB10 NDUFB5 NDUFB7 NDUFB8 NDUFB9 NDUFS1 NDUFS3 NDUFS6 NDUFS7 NDUFV1 NDUFV2 NEK7 NENF NEXN NFKB1 NHERF1 NHLRC2 NIBAN1 NID1 NID2 NIPSNAP3A NIT1 NIT2 NLRX1 NME1 NME2 NMT1 NNT NPEPPS NPL NPLOC4 NQO2 NRBP1 NRDC NSF NSFL1C NT5C3A NUCB1 NUCB2 NUDC NUDT3 NUDT5 NUMB NUTF2 OGDH OLA1 OPA1 OPLAH OPTN ORAI1 ORM1 OSBP OSBP2 OSBPL3 OSBPL8 OSTF1 OTUB1 OXCT1 OXR1 OXSR1 P2RX1 P3H1 P4HB PA2G4 PABPC1 PACS1 PACSIN2 PAFAH1B1 PAFAH1B2 PAICS PAIP1 PAK2 PANX1 PARD3 PARK7 PARVB PAWR PBDC1 PCBP1 PCBP2 PCCA PCMT1 PCSK6 PCYOX1L PDAP1 PDCD10 PDCD6 PDCD6IP PDE2A PDE3A PDE5A PDHA1 PDHB PDIA3 PDIA4 PDIA5 PDIA6 PDK1 PDLIM1 PDLIM5 PDLIM7 PDXDC1 PDZK1IP1 PEA15 PEBP1 PECAM1 PEF1 PEPD PF4 PFAS PFDN1 PFDN2 PFDN5 PFDN6 PFKL PFKP PFN1 PGAM1 PGD PGK1 PGLS PGM1 PGM2 PGRMC1 PGRMC2 PHB1 PHB2 PHPT1 PICALM PIK3CB PIK3CG PIK3R1 PIN1 PIP4K2A PIP4K2B PITHD1 PITPNA PITPNB PITPNM2 PKHD1L1 PKM PKN1 PKN2 PLA2G4A PLAA PLCB2 PLCG2 PLEC PLEK PLEKHO2 PLG PLIN3 PLP2 PLPBP PLS3 PLXDC2 PLXNA4 PLXNB2 PMVK PNKD PNP PON1 PON2 POTEJ PPA1 PPA2 PPBP PPCS PPIA PPIB PPID PPIF PPM1A PPM1F PPM1L PPME1 PPP1CA PPP1CB PPP1CC PPP1R12A PPP1R12C PPP1R7 PPP1R9B PPP2CA PPP2R1A PPP2R2A PPP2R5A PPP3CA PPP3R1 PPP5C PPP6C PPP6R1 PPP6R3 PPT1 PRDX1 PRDX2 PRDX3 PRDX4 PRDX5 PRDX6 PREP PRKAA1 PRKACA PRKACB PRKAR1A PRKAR1B PRKAR2A PRKAR2B PRKCA PRKCB PRKCD PRKCQ PRKCSH PRKG1 PRMT5 PROS1 PROSER2 PRPS1 PRPSAP2 PRRC1 PRTFDC1 PRUNE1 PRUNE2 PSAP PSMA1 PSMA2 PSMA3 PSMA4 PSMA5 PSMA6 PSMA7 PSMB1 PSMB10 PSMB2 PSMB3 PSMB4 PSMB5 PSMB6 PSMB7 PSMB8 PSMB9 PSMC1 PSMC2 PSMC3 PSMC4 PSMC5 PSMC6 PSMD1 PSMD10 PSMD11 PSMD12 PSMD13 PSMD14 PSMD2 PSMD3 PSMD4 PSMD5 PSMD6 PSMD7 PSMD9 PSME1 PSME2 PSMF1 PSTPIP2 PTBP1 PTGES3 PTGR1 PTGS1 PTK2 PTK2B PTMA PTP4A2 PTPA PTPN1 PTPN11 PTPN12 PTPN23 PTPN6 PTPN7 PTPRA PTPRC PTPRJ PURA PYGB PYGL PYM1 QDPR QSOX1 RAB10 RAB11A RAB11B RAB11FIP3 RAB14 RAB18 RAB1A RAB1B RAB21 RAB27B RAB2A RAB2B RAB32 RAB35 RAB37 RAB3C RAB3GAP1 RAB3GAP2 RAB4A RAB4B RAB5A RAB5B RAB5C RAB6A RAB6B RAB7A RAB8A RAB8B RABGAP1 RAC1 RAC2 RAD23B RALA RALB RAN RANBP1 RAP1B RAP1GAP2 RAP1GDS1 RAP2B RARRES2 RARS1 RASA1 RASA3 RASGRP2 RBX1 RCN2 RDH11 RDX REEP5 RELCH RENBP REPS2 RER1 RGCC RGS10 RGS18 RGS6 RHEB RHOA RHOC RHOG RIMOC1 RIPOR3 RMDN1 RNASEL RNASET2 RNH1 ROCK1 ROCK2 RP2 RPIA RPLP2 RPN1 RPN2 RPS12 RPS6KA1 RPSA RRAS RRBP1 RSU1 RTCB RTN1 RTN2 RTN3 RTN4 RTRAF RUFY1 RUVBL1 RUVBL2 S100A4 S100A6 S100A7 S100A8 S100A9 SACM1L SAMD14 SAMD9 SAMM50 SAR1A SBSN SCAMP2 SCAMP3 SCARF1 SCCPDH SCFD1 SCP2 SCPEP1 SCRN1 SCYL2 SDF2L1 SDHA SDHB SEC11A SEC13 SEC14L5 SEC22B SEC23A SEC23IP SEC24C SEC24D SEC31A SELENBP1 SELENOT SELP SEMA4D SEPTIN11 SEPTIN2 SEPTIN5 SEPTIN6 SEPTIN7 SEPTIN9 SERBP1 SERPINA1 SERPINA3 SERPINB1 SERPINB3 SERPINB6 SERPINB9 SERPINC1 SERPINE1 SERPINE2 SERPINF1 SERPINF2 SERPING1 SERPINH1 SFN SFXN1 SFXN3 SGO2 SGTA SH3BGRL SH3BGRL2 SH3BGRL3 SH3GL1 SH3GLB1 SH3GLB2 SH3PXD2B SHMT1 SHMT2 SIAE SKAP2 SKIC8 SKP1 SLA2 SLAIN2 SLC16A3 SLC25A1 SLC25A11 SLC25A24 SLC25A3 SLC25A5 SLC25A6 SLC27A4 SLC2A1 SLC2A3 SLC3A2 SLC44A1 SLC44A2 SLC4A1 SLC9A1 SLC9A9 SLFN14 SLK SLMAP SMAP1 SMS SMTN SNAP23 SNAP29 SNCA SND1 SNTB1 SNX12 SNX17 SNX2 SNX3 SNX4 SNX5 SNX6 SNX9 SOD1 SOD2 SORT1 SPAG9 SPARC SPCS2 SPCS3 SPECC1 SPTA1 SPTAN1 SPTB SPTBN1 SPTLC1 SQOR SQSTM1 SRC SRGN SRI SRM SRPRA SSBP1 SSR1 SSR4 ST13 ST3GAL6 ST6GAL1 STAM STAMBP STAT1 STAT3 STAT5A STAT5B STEAP3 STIM1 STING1 STIP1 STK10 STK24 STK38 STK39 STK4 STMN1 STOM STOML2 STON2 STRAP STRN STRN3 STT3A STT3B STX11 STX12 STX4 STX7 STXBP2 STXBP3 STXBP5 SUCLA2 SUCLG1 SUCLG2 SUGT1 SULT1A1 SULT1A4 SUMF2 SUMO2 SURF4 SUSD1 SVIL SYK SYNCRIP SYTL4 TACC1 TACC3 TAGLN2 TALDO1 TANGO2 TAOK1 TAOK3 TAP1 TARS1 TBC1D13 TBC1D15 TBC1D23 TBCA TBCB TBK1 TBL2 TBXAS1 TCP1 TDRP TEC TECR TESC TEX264 TF TFG TGFB1 TGFB1I1 TGOLN2 THBS1 TIMM44 TIMP1 TIMP3 TIPRL TJP2 TKFC TKT TLN1 TLN2 TM9SF2 TM9SF3 TM9SF4 TMED10 TMED2 TMED3 TMED4 TMED5 TMED7 TMED8 TMED9 TMEM165 TMEM40 TMEM41B TMEM43 TMEM63A TMOD3 TMSB10 TMSB4X TMT1A TMX1 TMX3 TNIK TNPO1 TNS1 TOLLIP TOM1L2 TOMM22 TOMM70 TOR1AIP2 TOR4A TPD52 TPD52L2 TPI1 TPM1 TPM3 TPM4 TPP1 TPP2 TPST2 TPT1 TRAP1 TRAPPC3 TREML1 TRIM25 TRIM58 TRIP10 TRPC6 TSC22D4 TSG101 TSN TSNAX TSPAN15 TSPAN33 TSPAN9 TSPO TST TTLL12 TTR TTYH3 TUBA1B TUBA1C TUBA4A TUBA8 TUBB TUBB1 TUBB4B TUBB6 TUBG2 TUFM TWF2 TXN TXNDC12 TXNDC17 TXNDC5 TXNL1 TXNRD1 TXNRD2 TYMP UACA UBA1 UBA3 UBA5 UBA52 UBA6 UBA7 UBAP2L UBASH3B UBE2F UBE2H UBE2J1 UBE2K UBE2L3 UBE2M UBE2N UBE2O UBE2V1 UBE2V2 UBE3C UBL4A UBQLN1 UBR1 UBR4 UCHL3 UFC1 UFM1 UGGT1 UGP2 UMAD1 UMPS UNC13D UNC45A UPF1 UQCRB UQCRC1 UQCRC2 UQCRFS1 UQCRQ UROD USO1 USP14 USP15 USP24 USP4 USP47 USP5 USP7 USP9X UTRN UXS1 VAMP3 VAMP7 VAMP8 VAPA VAPB VARS1 VASP VAV1 VBP1 VCL VCP VDAC1 VDAC2 VDAC3 VEGFC VIL1 VIM VPS13A VPS13C VPS25 VPS26B VPS28 VPS29 VPS33B VPS35 VPS37A VPS37B VPS45 VPS4A VPS4B VPS52 VSIR VTA1 VTI1B VTN VWA5A VWF WARS1 WAS WASF1 WASF2 WASF3 WASHC2C WBP2 WDFY1 WDR1 WDR11 WDR44 WIPF1 WIPI2 XIRP2 XPNPEP1 XPO1 XPO7 XYLT2 YARS1 YES1 YOD1 YWHAB YWHAE YWHAG YWHAH YWHAQ YWHAZ ZC3HAV1 ZMPSTE24 ZNF185 ZW10 ZYX ZZEF1
